Gene lists read by software from the paper's tables and supplementary files (Rummagene). Names were converted to human gene symbols, whatever the organism studied; row order is not kept.

Genes (8): BCL6 KCNMA1 CHRNA1 JUND CD19 SOCS3 SYNE1 TTN
Column: 40364_2026_900_MOESM5_ESM.docx-1-Antibody

Genes (7): CHRNA1 CHRND SOCS3 CHRNB1 GAPDH JUND CHRNE
Column: 40364_2026_900_MOESM5_ESM.docx-2-Gene

Genes (9): IL17A CXCR5 IFNA1 CD19 CD8A FOXP3 LGR5 IL4 CD4
Column: 40364_2026_900_MOESM5_ESM.docx-3-Antibody

Paper: PMC12896272
